Gene lists read by software from the paper's tables and supplementary files (Rummagene). Names were converted to human gene symbols, whatever the organism studied; row order is not kept.

Genes (6): ANO3 C3AR1 CD70 FTO MPP7 PDZK1IP1
Column: IJN2025-5578625.nxml-Table_3-Gene_name

Genes (17): ANO3 C3AR1 CD70 CMTM7 CPAMD8 FTO JAZF1 MAD1L1 MPP7 MYRF PDZK1IP1 PIAS1 TMEM117 TMEM132C UQCR11 UTRN WEE1
Column: 5578625.f1.xlsx-Significant-Markers-Annotation-GENE_NAME

Paper: PMC12660636
